Source: Rummagene, which extracts columns of genes from supplementary tables. Genes are given as human symbols even where the study used another organism, and not in the table's order.

Genes (10): IL6, TGFB1, TNF, IFNG, CTLA4, CX3CL1, IL10, CXCL9, CXCL10, PDCD1
Column: main.nxml-Table_3-Gene; main.nxml-Table_4-Gene

Paper: PMC11425128
